Source: Rummagene, which extracts columns of genes from supplementary tables. Genes are given as human symbols even where the study used another organism, and not in the table's order.

Genes (17): RPS5, RPS13, RPS21, RPS15, RPS16, RPS19, RPS26, RPS27, RPS28, RPS24, RPS17, RPS20, PSMD1, RPS23, RPS25, RPS29, RPS18
Column: DataSheet1.docx-2-Locus; DataSheet1.docx-3-Locus; DataSheet1.docx-4-Locus

Paper: PMC11308663
